Source: Rummagene, which extracts columns of genes from supplementary tables. Genes are given as human symbols even where the study used another organism, and not in the table's order.

Genes (9): AURKB, CCNA2, CDK1, CDK5, CHEK1, INCENP, NEK11, PRKAA2, PRKCD
Column: fendo-13-965445.nxml--Gene
Caption: and 9 genes were obtained to build a model. ( Figure 3A ) ( **Table2**)  Detail information of the prognostic gene signaturesINCENPNEK11AURKBCCNA2PRKAA2CHEK1CDK5PRKCDCDK1

Paper: PMC9470838
